Paper: PMC3017369
Source: Rummagene, which extracts columns of genes from supplementary tables. Genes are given as human symbols even where the study used another organism, and not in the table's order.

Column: v1.xml-Table_2-Locus
Genes (10): ANGPTL3, APOA5, APOB, GCKR, LPL, MLXIPL, NCAN, PLTP, TRIB1, XKR6
